Gene lists read by software from the paper's tables and supplementary files (Rummagene). Names were converted to human gene symbols, whatever the organism studied; row order is not kept.

Genes (6): HSPA4 DNMT1 CDKN2A BIRC5 HSP90AA1 CDC42
Column: cancers-14-01444.nxml--Degree
Caption: and RNA-Seq (TCGA) showed seven genes as connected to ion channels (Table 7 and **Table 8**)  A list of ion channels interacting with top 15 EMT-related proteins with the highest degree centrality measure in protein–protein interaction networks of modules on HM DEGs in breast cancer TCGA datasetglyceraldehyde-3-phosphate dehydrogenaseKCNH2, VDAC1KCNJ11KCNJ10KCNJ6CACNA2D2

Paper: PMC8946083
